Paper: PMC3505884
Gene lists read by software from the paper's tables and supplementary files (Rummagene). Names were converted to human gene symbols, whatever the organism studied; row order is not kept.

Column: v1.xml-Table_1-BN_Ref
Genes (16): AGT, ATM, DOCK11, FLVCR2, GAA, GCA, GCG, GGCT, GLS, GLYAT, GUCY2C, QPCT, SERPINA1, SFXN1, TGM2, UGT8

Column: v1.xml-Table_1-S
Genes (17): AGT, ATM, CAT, DOCK11, FLVCR2, GAA, GCA, GCG, GGCT, GLS, GLYAT, GUCY2C, QPCT, SERPINA1, SFXN1, TSHZ1, UGT8
